Gene lists read by software from the paper's tables and supplementary files (Rummagene). Names were converted to human gene symbols, whatever the organism studied; row order is not kept.

Genes (14): ATG16L2, ATG9B, CARD16, CATSPER1, GPBAR1, HTR2B, IRF6, MAPK1, POLE4, SP1, STK38, TIRAP, TNFRSF10A, TP53BP2
Column: 24039Supplement_table2.docx-0-ID; 24039Supplement_table2.docx-0-Symbol

Genes (159): ACOD1, ACOT1, ADRA2A, ADRB3, AIM2, ALDH1A2, ALG10, ANKRD36B, APH1B, AQP11, ARHGAP11A, ASB2, ATG16L2, ATG9B, ATRNL1, BCL6, BRINP2, C11orf96, C15orf40, C1orf226, CA10, CALHM5, CARD16, CATSPER1, CCDC180, CD248, CDK11A, CEBPD, CETP, CHST14, CNTNAP3B, COL8A2, COTL1, CRH, CRISP2, CRISPLD2, CRLF1, CTLA4, DEFA3, DNHD1, EML6, EPDR1, EPS8L1, ERAP2, FAM110C, FAM111A, FBLN5, FGA, FGB, FGG, GABRE, GNAL, GNLY, GPATCH2L, GPBAR1, GUCY1B1, H4C5, HAS2, HEMK1, HRH1, HSPA6, HTR2B, HYPK, IGFBP1, IL21, INKA2, IRF6, KCNB1, KCNG4, KLHL9, KRABD1, KRT6A, KRTAP26-1, LHX5, LRRC32, LTO1, MAGEA2B, MAMDC4, MAP6D1, MAPK1, MATCAP1, MGST1, MICAL3, MMRN1, MSANTD3, MSRB3, MYO15B, NABP1, NBPF10, NBPF11, NDP, NEDD8-MDP1, NFIC, NHSL2, NID1, NOS1, NPFFR1, NPIPB4, NPIPB5, NPR3, OR51E1, OR52N5, ORAI3, PABIR1, PABPC1L, PAMR1, PDE4C, PDPN, PILRB, PKD1L2, PLAT, PNMA2, POLE4, PPT1, PRL, PRR15, PTPN21, PTPRS, RASL11B, RDH13, REPIN1, RGN, RGPD1, RNF207, RNFT2, ROS1, SCAMP5, SCN4B, SELE, SLC11A1, SLC30A8, SLC5A1, SLCO1B3, SOX4, SP1, SPP1, SPX, STK38, SULF2, SULT1A1, TAFA4, TEF, TIRAP, TMEM59L, TMEM98, TNFRSF10A, TP53BP2, TRIM62, TTLL3, TTN, WFDC6, WNT2, WNT5A, XAF1, ZNF503, ZNF587B, ZNF619, ZNF761, ZNF875
Column: 24039Supplement_table_1.docx-0-ID

Genes (161): ACOD1, ACOT1, ADRA2A, ADRB3, AIM2, ALDH1A2, ALG10, ANKRD36B, APH1B, AQP11, ARHGAP11A, ASB2, ATG16L2, ATG9B, ATRNL1, BCL6, BRINP2, C11orf96, C15orf40, C1orf226, CA10, CALHM5, CARD16, CATSPER1, CCDC180, CD248, CDK11A, CEBPD, CETP, CHST14, CNTNAP3B, COL8A2, COTL1, CRH, CRISP2, CRISPLD2, CRLF1, CTLA4, DEFA3, DNHD1, EML6, EPDR1, EPS8L1, ERAP2, ERC1, FAM110C, FAM111A, FBLN5, FGA, FGB, FGG, GABRE, GNAL, GNLY, GPATCH2L, GPBAR1, GUCY1B1, H4C5, HAS2, HEMK1, HRH1, HS6ST2, HSPA6, HTR2B, HYPK, IGFBP1, IL21, INKA2, IRF6, KCNB1, KCNG4, KLHL9, KRABD1, KRT6A, KRTAP26-1, LHX5, LRRC32, LTO1, MAGEA2B, MAMDC4, MAP6D1, MAPK1, MATCAP1, MGST1, MICAL3, MMRN1, MSANTD3, MSRB3, MYO15B, NABP1, NBPF10, NBPF11, NDP, NEDD8-MDP1, NFIC, NHSL2, NID1, NOS1, NPFFR1, NPIPB4, NPIPB5, NPR3, OR51E1, OR52N5, ORAI3, PABIR1, PABPC1L, PAMR1, PDE4C, PDPN, PILRB, PKD1L2, PLAT, PNMA2, POLE4, PPT1, PRL, PRR15, PTPN21, PTPRS, RASL11B, RDH13, REPIN1, RGN, RGPD1, RNF207, RNFT2, ROS1, SCAMP5, SCN4B, SELE, SLC11A1, SLC30A8, SLC5A1, SLCO1B3, SOX4, SP1, SPP1, SPX, STK38, SULF2, SULT1A1, TAFA4, TEF, TIRAP, TMEM59L, TMEM98, TNFRSF10A, TP53BP2, TRIM62, TTLL3, TTN, WFDC6, WNT2, WNT5A, XAF1, ZNF503, ZNF587B, ZNF619, ZNF761, ZNF875
Column: 24039Supplement_table_1.docx-0-Symbol

Paper: PMC11986455
